Paper: PMC11895474
Source: Rummagene, which extracts columns of genes from supplementary tables. Genes are given as human symbols even where the study used another organism, and not in the table's order.

Column: iai.00603-24-s0009.xlsx-PAO1_Calu-3_Day_1_vs_Control-Unnamed_2
Genes (839): AAMDC, ABCA12, ABCA13, ABCB8, ABHD4, ABR, ACKR3, ACOT13, ACP2, ACP3, ACSL5, ACTMAP, ADAMTS1, ADPRS, ADRB2, AFAP1L2, AGFG2, AGR2, AHCYL2, AIMP1, AKAP6, AKAP9, ALAS1, ALDH7A1, ALDOB, ALG12, ALG2, ALG3, AMACR, ANGPTL4, ANKRD52, ANO1, ANP32B, ANXA13, ANXA4, AOX1, AP1B1, AP1S2, AP4B1, AP5B1, AP5Z1, APCDD1, APIP, AQP1, AREL1, ARFGAP1, ARHGAP18, ARHGAP26, ARHGAP32, ARHGEF10L, ARID4A, ARL4A, ARMC5, ARRDC3, ASS1, ATF5, ATG2A, ATOSB, ATP10B, ATP11A, ATP2A2, ATP5F1E, ATP5MG, ATP9B, BAIAP2L2, BANK1, BBOX1, BBS10, BCL2A1, BCL3, BCL9L, BET1L, BEX3, BEX5, BHLHA15, BICC1, BIRC3, BMP2, BNIP3, BNIP5, BOD1L1, BORCS7, BPGM, BRSK2, C11orf24, C1QL4, C1S, C1orf226, C2CD4A, C3, C9orf78, CA8, CACYBP, CALHM6, CAPN15, CARD19, CASP10, CASR, CBX1, CCDC120, CCDC124, CCDC136, CCDC59, CCDC77, CCL20, CCL28, CCNO, CCT6B, CD274, CD34, CD38, CD40, CD69, CD74, CDC42EP1, CDCP1, CDKN1A, CDYL, CEACAM18, CEBPD, CELSR1, CEP162, CEP57, CEP72, CETN3, CFAP36, CFB, CFLAR, CGNL1, CHAC1, CHCHD7, CHMP2A, CHMP4B, CHPF2, CHST9, CIB1, CIC, CIMAP1B, CKAP4, CLIC4, COA5, COL14A1, COPA, COPG1, CORO2A, COX17, COX6C, COXFA4L3, CPAMD8, CPXM1, CRACD, CREB3L2, CSF2, CTF1, CTSZ, CUEDC2, CWC15, CWC27, CXCL1, CXCL10, CXCL2, CXCL3, CXCL5, CXCL6, CXCL8, CXXC4, CYRIA, CYS1, DAB2IP, DAPP1, DBI, DDX43, DDX56, DENND2B, DENND4B, DENR, DESI1, DGKG, DHRS7, DMBT1, DNAJC19, DNAJC21, DNAJC3, DNAJC5, DOCK4, DPAGT1, DPM1, DRAM1, DSP, DTX2, DUOX1, DUOX2, DUOXA1, DUOXA2, DYRK3, EBI3, ECE1, EDEM1, EEF1AKMT4, EFNA3, EHD1, EHD4, EID1, EIF2AK3, EIF3A, EIF3C, EIF4B, ELMO2, ENAM, ENTPD7, ENY2, EPHB2, EPS8L3, ERN1, ERO1A, ESF1, ETFB, ETV6, EVA1C, EXOSC7, EXT1, EZR, FAAP100, FABP6, FAM171B, FAM219A, FAM222B, FASN, FASTK, FBRS, FDCSP, FFAR2, FHIP1A, FIBIN, FICD, FILIP1, FILIP1L, FKBP11, FKBP3, FKRP, FNDC3B, FOSL2, FOXA1, FOXD1, FUT2, FUT3, FYN, FZD1, FZD7, GALNS, GALNT11, GALNT14, GANAB, GCN1, GDPGP1, GEMIN6, GFPT2, GJA1, GLIPR1, GLRX5, GMPPA, GMPPB, GNA12, GNA15, GNE, GNG11, GPD1, GPI, GPR108, GPR137, GPR160, GPRC5C, GTF3C6, GYS1, H1-0, H2AC6, H3-3A, H4C13, HABP4, HAS3, HDGF, HDGFL2, HEBP1, HELZ2, HID1, HIPK1, HK2, HLA-A, HLA-B, HLA-DQA1, HLA-DQB1, HM13, HMGB1, HMGN1, HMGN3, HMGN5, HMGXB3, HNRNPA1, HNRNPH2, HNRNPM, HOMER2, HS3ST1, HS6ST1, HSP90AA1, HSPA6, HTATSF1, HYAL1, ICAM1, ICAM4, ICOSLG, IDNK, IDO1, IER5L, IFITM3, IFNGR1, IFT57, IK, IKBKE, IL15RA, IL17C, IL18R1, IL32, IL33, IL4I1, IL4R, IL6, IMPACT, IPO13, IQCJ-SCHIP1, IRAK2, IRAK3, IRF1, ISOC2, ITGB6, ITPKC, JADE1, JAK1, JAK2, JDP2, JMJD4, JUP, KATNB1, KCNC3, KCND1, KCNE3, KCNJ16, KCNS1, KCTD14, KDM2A, KDM4B, KIAA0040, KIAA1217, KLHL25, KLHL29, KMO, KRABD3, KRT6B, KTN1, KYNU, LAMA5, LARP7, LBH, LBP, LCN2, LEO1, LGALS3BP, LGALS9B, LIPG, LMF2, LMO4, LOX, LPCAT4, LRFN3, LRG1, LRP8, LRPAP1, LRRC41, LSM1, LSM3, LSM5, LYN, MACF1, MAGOH, MAP3K8, MAPK11, MAPK6, MAPK7, MAST4, MAU2, MED15, MEOX2, MFAP1, MFSD2A, MGAT3, MGRN1, MME, MMP15, MNMIP1, MNS1, MOB3A, MOGS, MORN2, MPC2, MPI, MPZL2, MRFAP1, MRFAP1L1, MRPL1, MRPL33, MRPL51, MRPS18C, MRPS9, MSTO1, MT-CO2, MT2A, MTIF2, MTURN, MUC1, MUC5B, MVD, MYLK, NAB2, NACA, NAMPT, NAT8, NAV2, NCDN, NCEH1, NCK1, NCKIPSD, NCLN, NCMAP, NCOA7, NDOR1, NDUFA2, NDUFA5, NDUFAF2, NDUFB10, NDUFS5, NDUFS6, NECTIN4, NFAM1, NFAT5, NFE2L3, NFKB1, NFKB2, NFKBIA, NFKBID, NFKBIE, NFKBIZ, NFU1, NFYB, NINJ1, NMB, NMUR2, NOL6, NOL7, NOP16, NOP53, NOXO1, NPC1, NPC1L1, NPLOC4, NPM1, NSA2, NUCLEOLIN, NUDC, NUDT6, OAS3, OGDH, OR52N1, OR52N5, OSBPL1A, OSMR, OSTF1, P4HA1, P4HA2, P4HB, PADI2, PALM2AKAP2, PALMD, PARM1, PCNX3, PDCD10, PDE1C, PDE4B, PDIA4, PDK1, PDZK1IP1, PEF1, PF4, PFDN2, PFDN4, PFKFB4, PGAP4, PGM3, PHACTR3, PHAF1, PHF12, PHKG2, PI3, PIEZO1, PIGO, PIGT, PIM2, PIN4, PIP5K1B, PISD, PITX1, PKD1L2, PKIG, PLA2G4C, PLAT, PLBD2, PLK2, PLPP3, PLPPR2, PLXNA1, PLXNA2, PML, PMM2, PNKD, PNN, POLR2A, POLR2F, POMT2, PPARGC1B, PPFIA2, PPFIA4, PPFIBP2, PPID, PPIL4, PPL, PPME1, PPP2R1B, PPP2R5B, PRDM1, PREB, PRICKLE1, PRKACB, PRKAR2B, PRKD2, PRKG2, PROM1, PRR15, PRRC2A, PRSS23, PRSS35, PRSS8, PRXL2A, PSEN1, PSG4, PSMB10, PTGES2, PTGR1, PTPRJ, QPCT, RARRES1, RASAL1, RASGRP1, RASSF7, RBMS3, RBMX2, RBP1, RCAN1, REL, RELB, RERG, RGP1, RGS2, RHBDD3, RHBDF2, RHOV, RIDA, RIPK2, RND1, RNF141, RNF145, RNF183, RNF24, RPL11, RPL19, RPL23, RPL24, RPL26, RPL26L1, RPL27A, RPL30, RPL36, RPL36AL, RPL37, RPL37A, RPL38, RPL41, RPL6, RPN2, RPS11, RPS12, RPS24, RPS27A, RPS6, RXYLT1, S100A13, SAA2, SAMD13, SAP30, SART1, SAT1, SBNO2, SCAMP2, SCIN, SCN2A, SCUBE3, SDC4, SDR16C5, SEC23B, SEC24A, SEC24C, SEC24D, SEC61A1, SELENOP, SEMA4B, SERPINA3, SERPINB4, SERPINB7, SERPINI1, SGK1, SGPP2, SH3BP1, SIK2, SIX5, SKAP2, SLC10A7, SLC11A2, SLC16A10, SLC16A13, SLC16A3, SLC16A5, SLC17A9, SLC18B1, SLC23A2, SLC25A22, SLC25A28, SLC25A37, SLC25A51, SLC26A11, SLC26A2, SLC28A3, SLC30A4-AS1, SLC30A7, SLC34A2, SLC35A2, SLC35B1, SLC35C1, SLC37A1, SLC38A10, SLC38A12, SLC38A4, SLC39A8, SLC3A1, SLC4A2, SLC52A3, SLC5A1, SLC6A14, SLC7A6, SLC8B1, SLC9A1, SLC9A3, SLC9A8, SLCO1A2, SLCO3A1, SLPI, SLU7, SMAP2, SMARCA1, SMARCAL1, SMG9, SNPH, SNRPE, SNRPF, SNTN, SNW1, SOCS1, SOCS3, SOD2, SORD, SPAG16, SPAG4, SPAG7, SPINT1, SPTB, SPTBN1, SQOR, SRC, SRD5A3, SRPRA, SSB, SSBP1, SSH2, SSR1, ST3GAL1, ST3GAL4, STAT3, STAT5A, STC1, STIMATE, STK40, STRIP2, STT3A, STX19, STYK1, SUB1, SUSD2, SYNGR2, SYNM, SYTL3, SYTL5, SYVN1, TAF10, TAF3, TAPT1, TBC1D17, TBC1D22B, TBC1D24, TBC1D2B, TBCA, TBL2, TCEAL4, TGFBI, TGM2, THBS1, THOC7, THSD7A, TICAM1, TIFA, TIMP1, TIMP3, TJP3, TLCD3A, TLR2, TLR5, TM9SF4, TMA7, TMC5, TMC6, TMEM14A, TMEM184B, TMEM207, TMEM214, TMEM259, TMEM39A, TMEM41A, TMEM63B, TMTC2, TNFAIP2, TNFAIP3, TNFRSF10B, TNFRSF9, TNFSF13, TNFSF14, TNFSF15, TNIP1, TNIP3, TNNC1, TOM1L2, TOMM7, TOP1MT, TPCN1, TPM2, TPP1, TRAF2, TRAF3, TRAF3IP2, TRAFD1, TRAPPC6A, TRIB1, TRIB2, TRIM14, TRIM31, TRIM47, TRIR, TRPC4AP, TSC22D4, TSPAN1, TSTD1, TTC39B, TXNDC17, TXNRD3, TYK2, TYMP, UACA, UBA1, UBE2O, UBTF, UFC1, UGT2B15, UGT2B7, UNC5A, UQCRB, USE1, UTP14A, UTP3, UTRN, VAV3, VCP, VGLL1, VGLL3, VIL1, VLDLR, VNN1, VNN2, VPS18, VPS9D1, VWCE, WARS1, WFDC2, WFS1, WIPI1, WNT16, XDH, XRCC4, YBX1, ZC3H12A, ZC3H12C, ZC3H15, ZC3H3, ZCRB1, ZDHHC8, ZFP36, ZMIZ1, ZNF124, ZNF221, ZNF335, ZNF433, ZNF467, ZNF574, ZNF608, ZNF672, ZNF766

Column: iai.00603-24-s0009.xlsx-PAO1_Calu-3_Day_5_vs_Control-Unnamed_2
Genes (1161): A4GALT, AAMDC, ABCA1, ABCA12, ABCA13, ABCA2, ABCA7, ABCB1, ABHD11, ABHD4, ABTB3, ACAD8, ACER2, ACKR3, ACOT13, ACP3, ACP6, ACSL1, ACTMAP, ACVRL1, ADAM22, ADAM8, ADAMTS9, ADGRB2, ADGRL3, ADM, ADORA1, ADRA1B, ADRA2C, ADRB2, ADSS2, AFAP1, AFAP1L2, AGA, AHDC1, AHNAK, AHSA1, AIFM1, AIMP1, AKAP7, AKAP9, ALAS1, ALCAM, ALDOB, ALPP, AMACR, AMIGO2, AMPD3, ANG, ANGPTL4, ANKFN1, ANKRD1, ANPEP, ANTKMT, ANXA13, ANXA4, AP1S2, AP1S3, AP3B2, APCDD1, APIP, APOL2, APOO, AQP1, ARFGAP1, ARHGEF10L, ARHGEF37, ARL14, ARL4A, ARRB2, ARRDC2, ARRDC3, ARSA, ARSG, ARSJ, ASPH, ATG2A, ATG9B, ATL2, ATOH8, ATP10B, ATP11A, ATP2B1, ATP5F1E, ATP5MJ, ATP5PD, ATP6V1G1, ATP8A2, ATRNL1, AXL, B3GNT5, B4GALT1, BAZ2A, BBC3, BBOX1, BCAS2, BCAT1, BCL2A1, BCL3, BCL6, BCL7C, BCL9L, BCOR, BDNF, BET1L, BEX5, BHLHE40, BICC1, BICRA, BIRC3, BLACAT1, BMP1, BMP2, BMP4, BMS1, BNIP3, BNIP5, BOD1L1, BOLA3, BOP1, BORCS7, BPIFA1, BPIFB1, BRMS1, BRSK2, BTBD3, BTN2A2, C11orf96, C18orf21, C1QL4, C1S, C1orf226, C1orf35, C2CD4A, C2CD4B, C3, C4BPA, C7, C9orf78, CA12, CA8, CA9, CACYBP, CANX, CARD19, CASP10, CASR, CAVIN1, CBR1, CBX7, CCDC112, CCDC124, CCDC137, CCDC47, CCDC59, CCDC85B, CCDC86, CCDC9, CCL20, CCL22, CCN3, CCND1, CCT2, CD274, CD34, CD38, CD47, CD74, CDC42EP4, CDC5L, CDCP1, CDH17, CDH18, CDH3, CDK18, CDKN1A, CDON, CDYL, CEACAM1, CEACAM18, CEACAM5, CEACAM7, CEBPD, CEBPZ, CEP72, CES3, CETN3, CFAP36, CFAP73, CFB, CFLAR, CHAC1, CHCHD3, CHCHD7, CHMP2A, CHMP4B, CHRNA5, CIB1, CIITA, CILP2, CIMAP1B, CLEC4E, CLGN, CLIC4, CLSTN2, CLTB, CMIP, CNPY3, CNTN4, COA5, COA6, COA7, COL16A1, COL6A2, COL7A1, COL9A2, COMMD1, CORO2A, COX17, COX6C, COXFA4L3, CP, CPAMD8, CPD, CPNE4, CPNE7, CPS1, CPT1C, CPXM1, CRACD, CROT, CRPPA, CSF3, CST6, CSTF2, CTDSP2, CTNND2, CWC15, CWC27, CXCL1, CXCL10, CXCL16, CXCL2, CXCL3, CXCL5, CXCL6, CXCL8, CXCR4, CYBC1, CYP26B1, CYS1, DAB2IP, DAPP1, DBI, DCPS, DDR1, DENND2B, DENND3, DENND4B, DENND5A, DENR, DEPP1, DKK1, DMBT1, DNAAF2, DNAH14, DNAH8, DNAJA1, DNAJB11, DNAJC21, DNAJC8, DNM1, DNTTIP2, DOCK4, DPAGT1, DPF3, DRAM1, DRAP1, DRG1, DTX2, DUOX1, DUOX2, DUOXA2, EBF4, EBI3, EBNA1BP2, ECE1, EDC4, EDF1, EEA1, EFNA1, EGF, EID1, EIF2S2, EIF3A, EIF3C, EIF3G, EIF3J, EIF5B, ELF3, ELOVL1, ELOVL6, ENC1, ENO2, ENSA, ENY2, EPB41L1, EPS8L1, EPS8L3, ERICH2, ERO1A, ESF1, ETFB, ETV1, ETV6, ETV7, EVA1C, EVI2B, EVPL, EXOSC7, EZR, FA2H, FAAH2, FAM161A, FAM20A, FAM219A, FAM50A, FAT3, FBXL20, FCGBP, FDCSP, FGD3, FGL1, FHDC1, FHIP1A, FHIP2B, FIBIN, FILIP1L, FKBP3, FLNA, FNDC3B, FOSL2, FOXA1, FOXO1, FOXO6, FOXQ1, FTSJ3, FUNDC1, FUT2, FUT3, FXYD3, FYN, FZD7, GAA, GABRR2, GAD1, GADD45A, GALNT10, GALNT12, GALNT5, GAR1, GATA2, GBP2, GDPD5, GEMIN6, GFPT2, GJB2, GK, GLIPR1, GLRX, GLRX5, GLYATL2, GNA15, GNE, GNG11, GNL3, GOLGA4, GOLGB1, GOLIM4, GOLM1, GPATCH4, GPC3, GPI, GPNMB, GPR108, GPR137, GPR37, GPRC5C, GPX2, GRB7, GRN, GSE1, GSPT2, GTF2F1, GTF3C6, GTPBP1, GULP1, GYS1, HABP4, HAPLN3, HAS3, HDDC2, HDGFL2, HEBP1, HEXIM1, HIPK1, HIVEP1, HK2, HLA-A, HLA-B, HLA-C, HLA-DQA1, HLA-DQB1, HLA-DRB1, HLA-DRB5, HLX, HMGB1, HMGN1, HMGN5, HNRNPA1, HNRNPAB, HNRNPD, HNRNPH2, HNRNPM, HR, HS6ST1, HSD17B2, HSP90AA1, HSPA6, HSPD1, HSPE1, HSPG2, HSPH1, HTATSF1, HYCC2, HYDIN, ICAM1, ICAM4, ICAM5, ID1, IDNK, IDO1, IER5L, IFNAR2, IFNGR1, IFT57, IGF1R, IK, IKBKE, IL15RA, IL17C, IL17REL, IL18, IL18R1, IL1RAP, IL32, IL4I1, IL4R, IL6, ING2, INPP4B, INSR, IQCJ-SCHIP1, IQGAP2, IRAK2, IRAK3, IRF1, IRF2, ITGA5, ITGAM, ITGB1, JADE1, JAK1, JAK2, JUP, KCND3, KCNE3, KCNIP4, KCNQ1, KDM3A, KDM4B, KDM6B, KIAA0040, KIAA1549L, KIF5B, KL, KLHL2, KRABD3, KRT16, KRT17, KRT18, KRT6B, KRT7, KRT8, KRT80, KTN1, KYNU, LAMB2, LANCL1, LARP6, LARP7, LBP, LCN2, LDLRAD1, LEO1, LGALS9B, LGMN, LIMD1, LIPG, LMF1, LMNA, LMO4, LONRF2, LOX, LOXL4, LRAT, LRATD1, LRG1, LRPAP1, LRRC41, LRRC7, LRRC8A, LRRFIP1, LSM1, LSM3, LSM5, LTV1, LYAR, LYN, LYPD3, LYPD6, LYPD6B, MACF1, MAGIX, MAGOH, MAK16, MAOB, MAP3K15, MAP3K8, MAPK11, MAPK6, MATN2, MAU2, MB21D2, MBD2, MEA1, MED10, MELTF, MESP1, MFAP1, MGAT3, MGAT5, MGRN1, MID2, MIDEAS, MME, MMP15, MNAT1, MNS1, MPZ, MPZL2, MRFAP1, MRFAP1L1, MRPL1, MRPL18, MRPL21, MRPL24, MRPL32, MRPL33, MRPL51, MRPL9, MRPS21, MRPS23, MRPS26, MRPS33, MRPS9, MSI2, MTCL1, MTHFD1L, MTMR12, MUC1, MUC5B, MYL5, MYL6, MYL9, MYLK, MZT2B, NACA, NADK2, NAGPA, NAMPT, NANS, NAV2, NCCRP1, NCEH1, NCK1, NCKAP5, NCOA7, NDNF, NDRG1, NDUFA2, NDUFA5, NDUFAF2, NDUFAF8, NDUFB10, NDUFB9, NDUFS5, NDUFS6, NEB, NECTIN4, NEGR1, NF1, NFATC1, NFATC2, NFE2L3, NFKB1, NFKB2, NFKBIA, NFKBIE, NFU1, NFYB, NGDN, NHP2, NHS, NIBAN1, NIFK, NINJ1, NOD2, NOL10, NOL7, NOLC1, NONO, NOP14, NOP16, NOP53, NOSTRIN, NOTCH3, NOXO1, NPC1, NPC1L1, NPLOC4, NPM1, NPY1R, NR1D1, NR2C2, NR4A1, NRG1, NRG2, NSA2, NTRK2, NUCLEOLIN, NUDC, NUDT4, NWD2, OASL, OCIAD2, ODC1, ODF2, OGFRL1, OLFM4, OPRM1, OSBPL1A, OSMR, OSTF1, P4HA1, P4HA2, P4HB, P4HTM, PADI2, PALM2AKAP2, PALMD, PANX2, PAQR8, PARK7, PARM1, PCDH7, PCP4L1, PCSK1N, PDCD5, PDCL3, PDE1A, PDE1C, PDE3A, PDE3B, PDE4B, PDE5A, PDGFRA, PDK1, PDZK1, PDZK1IP1, PER1, PFDN2, PFDN4, PFKFB4, PGAP4, PGK1, PGM5, PHACTR3, PHAX, PI3, PIAS1, PIGT, PIGZ, PIN4, PITX1, PKD2, PLA2G4C, PLA2G7, PLBD2, PLCE1, PLEKHD1, PLEKHG2, PLEKHG7, PLOD2, PLOD3, PLPP3, PLSCR1, PLXNA2, PLXNB3, PLXND1, PML, PMVK, PNN, PNPLA2, PODXL, POFUT2, POFUT4, POLE4, POLR1G, POLR2F, POLR2I, PPAN, PPFIA2, PPFIA4, PPFIBP2, PPIB, PPID, PPIL4, PPIL6, PPL, PPM1E, PPP1R14B, PPP2R1B, PQBP1, PRAG1, PRDM1, PRKACB, PRKAG2, PRKCG, PRKD2, PRKRIP1, PRMT2IP, PROM1, PRPF18, PRPF6, PRR15, PRRC2A, PRSS23, PRSS33, PRSS35, PRSS36, PRSS8, PSMB10, PSMC5, PSMD4, PSTPIP2, PTAFR, PTGES2, PTK2B, PTMS, PTPRJ, PTPRN2, PUS7, PYM1, QPCT, R3HCC1, RAB38, RAB5IF, RABEP1, RALB, RARA, RARRES1, RASAL1, RASGRP1, RASSF4, RASSF9, RBBP8, RBM8A, RBMX2, RBP1, RCAN1, REL, RELB, REPIN1, RERG, RGL1, RGS2, RHBDF2, RHOJ, RHOV, RIDA, RIMS1, RIOK2, RIOX2, RND1, RNF145, RNF150, RNF183, RNF186, RNF20, RNF24, RNF44, ROCK2, ROR1, RORA, RPF1, RPF2, RPL10A, RPL11, RPL12, RPL19, RPL23, RPL23A, RPL24, RPL26, RPL26L1, RPL27A, RPL30, RPL31, RPL35, RPL36, RPL36AL, RPL37, RPL37A, RPL38, RPL41, RPL6, RPL8, RPN2, RPS11, RPS12, RPS14, RPS19BP1, RPS20, RPS23, RPS24, RPS27A, RPS6, RPS8, RRS1, RSL1D1, RSPH1, RTL8C, RWDD1, RXYLT1, SAA2, SACK1A, SAFB, SAMD15, SART1, SAT1, SCEL, SCN1A, SCNM1, SCNN1A, SCUBE3, SDC4, SDF2L1, SDR16C5, SDSL, SEC11A, SEC11C, SEC24A, SEC24D, SECTM1, SEMA3B, SEMA4B, SEMA4C, SEMA6A, SERBP1, SERPINA3, SERPINB3, SERPINB4, SERPINB7, SERPINE2, SERPINI1, SESTD1, SGK1, SGPP2, SGSH, SH3PXD2B, SH3TC2, SIDT2, SIGLEC15, SIK2, SIM2, SIPA1L3, SIX4, SIX5, SLAMF7, SLC11A2, SLC12A7, SLC14A1, SLC15A3, SLC16A10, SLC16A3, SLC16A5, SLC17A9, SLC18B1, SLC1A3, SLC22A15, SLC22A4, SLC25A22, SLC25A37, SLC25A45, SLC26A11, SLC28A3, SLC30A4, SLC30A4-AS1, SLC34A2, SLC35A4, SLC37A2, SLC39A8, SLC4A11, SLC4A4, SLC52A3, SLC5A1, SLC60A1, SLC6A14, SLC6A8, SLC75A1, SLC8B1, SLC9A2, SLC9A3, SLC9A8, SLCO3A1, SLIRP, SLPI, SLU7, SMAD3, SMAD9, SMIM32, SNAI2, SNRPD1, SNRPD3, SNRPE, SNRPF, SNTA1, SNTB1, SNW1, SNX24, SOCS1, SOCS3, SOD1, SOD2, SORD, SOX9, SP1, SP140, SPAG16, SPAG4, SPAG7, SPATA17, SPEG, SPINT1, SPNS2, SPTAN1, SPTBN1, SQOR, SRC, SRD5A3, SREBF2, SRPRA, SSB, SSX2IP, ST3GAL4, ST3GAL5, ST6GALNAC2, ST8SIA3, STARD13, STAT4, STAT5A, STC1, STEAP4, STUB1, STX19, STX1B, STX8, STYK1, SUB1, SUCNR1, SYDE2, SYNE1, SYNGR3, SYVN1, TAC1, TAF10, TAF12, TAF1D, TAPT1, TARS1, TATDN1, TBC1D17, TBC1D22B, TBC1D2B, TBC1D8, TBCA, TBCB, TBKBP1, TBX19, TBXAS1, TCEAL3, TCEAL4, TCIM, TCIRG1, TCN1, TCOF1, TCP11L2, TDP2, TES, TFEB, TFF2, TFPI2, TGFB2, TGFBI, TGM2, THBS1, THOC7, THSD7A, TICAM1, TIMCC, TIMP3, TIPARP, TIPIN, TLCD5, TLE3, TLR2, TLR5, TM4SF4, TMA7, TMC5, TMC6, TMC8, TMCO6, TMEM125, TMEM132B, TMEM140, TMEM184B, TMEM207, TMEM214, TMEM259, TMEM37, TMEM63A, TMEM92, TMPRSS3, TMPRSS5, TNFAIP2, TNFAIP3, TNFRSF10B, TNFRSF1B, TNNC1, TOMM7, TOP1MT, TPCN1, TPM2, TPM3, TPP1, TPRA1, TRAF3, TRAFD1, TRAK1, TRIB1, TRIB2, TRIB3, TRIM31, TRIM47, TRIM54, TRIR, TRPC4AP, TSC22D4, TSKU, TSPAN12, TSR2, TSTD1, TTC1, TTC39B, TTF1, TTYH3, TXNDC17, TYK2, TYMP, UBE2O, UBR4, UBR5, UBTF, UFC1, UGT1A6, UGT2B15, UGT2B7, ULK1, UNC5A, UNKL, UPF2, UQCC2, UQCC3, UQCRB, UQCRH, USE1, USP54, UTP14A, UTP3, UTP6, UTRN, VDR, VGLL3, VIL1, VNN1, VNN2, VPS18, VPS29, VWA5B2, WDR3, WDR89, WFDC2, WIPI1, WNT7A, WSB1, XDH, XPOT, XRCC4, YBX1, YPEL3, ZBTB25, ZBTB46, ZC3H12A, ZC3H12C, ZC3H15, ZCCHC2, ZCRB1, ZER1, ZFP36, ZMIZ1, ZNF124, ZNF217, ZNF354A, ZNF428, ZNF467, ZNF468, ZNF480, ZNF488, ZNF622, ZNF672, ZNF684, ZNF687, ZNF713, ZNF766, ZNF786, ZNF830, ZNF845, ZNF888, ZPLD1

Column: iai.00603-24-s0009.xlsx-PAO1_Calu-3_Day_5_vs_Day_1-Unnamed_2
Genes (636): A4GALT, ABCC2, ABTB1, ACAT2, ACER2, ACER3, ACLY, ACSL4, ACTB, ACVR2B, ACVRL1, ADAM8, ADAMTS9, ADGRF3, AGMAT, AGR2, AHCYL2, AHSA1, AIMP2, AK2, AKAP6, ALDH16A1, ALDOB, ALG3, ALYREF, ANAPC7, ANG, ANKEF1, ANKRD40CL, ANO1, ANXA13, ANXA2, AOC1, AOX1, AP2B1, APH1B, APRT, AQP3, AQP7, ARHGEF37, ARID5B, ARL14, ARMC6, ARSG, ASPH, ATAD3A, ATF5, ATG9B, ATOH8, ATP10B, ATP2A3, ATP2B1, ATP5F1B, ATP5MC1, ATP8B3, ATRNL1, ATXN1, B3GNT3, BAG2, BAIAP3, BCL2L11, BCL6, BCO1, BCORL1, BHLHA15, BLACAT1, BMPR1B, BNIP5, BOP1, BPIFB1, BRI3BP, BZW2, C1QBP, C1QTNF6, C1S, C1orf122, C7, CA11, CACNB3, CACNG6, CALR, CAPNS1, CBR1, CBX7, CCDC136, CCDC187, CCDC47, CCDC69, CCDC9B, CCT2, CCT3, CCT5, CCT7, CD14, CD44, CDON, CEACAM1, CELSR2, CERCAM, CES3, CETN2, CGNL1, CIMIP2C, CLCNKA, CLPTM1L, CLTB, CNOT11, CNTNAP1, COL9A2, COL9A3, COPE, CORO2A, COTL1, CP, CPAMD8, CREBRF, CRELD2, CSN3, CSTF2, CTF1, CTPS1, CTSC, CXCL10, CXXC4, CYB561, CYP2U1, CYP51A1, DAD1, DAPK2, DBI, DDOST, DDX1, DDX49, DEPP1, DESI1, DGKG, DHCR7, DHX9, DKC1, DKK3, DLG4, DNAJB11, DNAJC10, DOC2A, DOLPP1, DPH2, DPP3, DPY19L1, DUOX1, DUOX2, DUOXA2, DUSP6, EARS2, EBF4, EBNA1BP2, EFEMP2, EIF2B3, EIF3B, EIF3C, EIF3I, EIF3J, EIPR1, ELAPOR1, ELOVL6, EN1, ENTPD7, ENTR1, ERG28, ERP27, ETV1, ETV4, ETV5, EYA2, FAM171A2, FBXL20, FGD2, FGL1, FICD, FKBP1A, FN1, FN3K, FOXC1, FOXO4, FRRS1, FTSJ1, FTSJ3, FZD1, G6PD, GAD1, GAL3ST4, GALNT10, GALNT14, GALNT16, GALNT18, GATA2, GBP2, GCLM, GCNT4, GDPD5, GGN, GHR, GIPR, GJA1, GLUD1, GLUL, GLYATL2, GMDS, GMPPA, GMPPB, GNL3, GNL3L, GOT1, GPC3, GRWD1, GSE1, H1-0, HARS1, HDAC5, HDGF, HEATR3, HECA, HGH1, HHEX, HM13, HMGCR, HMGCS1, HNRNPAB, HOMER1, HOMER2, HOXA13, HS6ST2, HSD17B10, HSD17B12, HSPA8, HSPD1, HSPE1, IARS1, ICAM5, IDE, IDH3A, IDI1, IFRD2, IFT38, IGF1R, IGFBP7, IL16, IL17C, IL17REL, IL1RAP, IL33, IL6, IMPDH2, INPP5J, INSR, IRAK1, ISG20L2, ITGA7, ITGB6, JMY, KCNS1, KCTD19, KLHDC9, KLHL24, KLHL30, KNDC1, KRT18, KRT8, KY, LARP1B, LBH, LCN2, LDLR, LDLRAD1, LEMD1, LHFPL5, LMTK3, LRP1, LRP8, LRRC36, LRRC3C, LRRC59, LSG1, LSM7, LSS, LTF, LYPD6, LYPD6B, MAF, MAGIX, MAK16, MALL, MANEAL, MANF, MAOB, MAP2K3, MAP3K12, MARCHF10, MASP1, MEGF10, MESD, METTL1, METTL25B, METTL27, MGAT2, MGST1, MMAB, MN1, MOGAT2, MPDU1, MPHOSPH6, MPV17L2, MRPL24, MRPL3, MRTO4, MSMO1, MSN, MST1, MSTO1, MTHFD1L, MTSS1, MTURN, MUC1, MUC20, MVD, MVK, MYBBP1A, MYC, MYORG, NATD1, NAV1, NBN, NCAM1, NCLN, NDNF, NDUFS6, NETO2, NEURL2, NIFK, NKPD1, NME1, NOC2L, NOL6, NOLC1, NOP16, NOP56, NOSTRIN, NPY1R, NRCAM, NRG1, NRG2, NRP2, NSDHL, NTRK2, NUCB2, NUCLEOLIN, NWD2, ODC1, OGFRL1, OSBPL3, OSTC, OTOG, P2RX4, PA2G4, PAICS, PALM, PAQR8, PARVA, PAXX, PBDC1, PBXIP1, PCED1B, PCMTD1, PCYT2, PDCD11, PDE12, PDE4A, PDIA6, PDK4, PES1, PGM3, PHB1, PHF21A, PHLPP1, PI3, PIK3AP1, PIK3CD, PIK3IP1, PKD1L2, PLA2G4C, PLB1, PLEKHB1, PLEKHG7, PLEKHH2, PLK2, PLXND1, PNP, POLB, POLD2, POLR1C, POLR1G, POP1, POP7, PPAN, PPIB, PPIL1, PPP1R16B, PPP1R1B, PPP5C, PREB, PRKCG, PRKN, PRMT1, PRMT5, PROCA1, PRPF4, PRPS1, PRSS33, PSCA, PSMA1, PSMA3, PSMA4, PSMB2, PSMC1, PSMC2, PSMC3, PSMC5, PSMD1, PSMD11, PSMD12, PSMD13, PSMD14, PSMD2, PSMD3, PSMD6, PSMF1, PTGFR, PTGS1, PTPRN2, PTPRU, PUM3, PUS7, PUS7L, PYCR1, PZP, QTRT2, RAB37, RAB40B, RABEPK, RAG1, RAN, RASL10A, RASSF4, RASSF8, RBM3, RBM43, RBMS3, RGS2, RHBDD3, RIPOR3, RNASE1, RORC, RP2, RPP40, RPS6KA4, RRAGD, RRP15, RSU1, RUVBL1, RUVBL2, S100A16, S1PR4, SALL4, SCCPDH, SCFD2, SCIN, SCN2A, SDF2L1, SEC11C, SEC13, SEC23B, SEC24D, SEC61A1, SEC61B, SECTM1, SELENOI, SELENOM, SELENOP, SEMA3B, SEMA3C, SEMA6A, SERPINB8, SESTD1, SGSM1, SH3PXD2B, SH3RF2, SH3TC2, SHC4, SHF, SLC19A3, SLC1A1, SLC1A4, SLC25A15, SLC26A4, SLC29A4, SLC30A4-AS1, SLC30A7, SLC33A1, SLC35B1, SLC5A6, SLC5A9, SLC6A14, SLC6A16, SLC9B2, SMAD9, SMO, SMOC2, SMPD3, SNPH, SNRNP40, SNRPD1, SNRPD3, SNTA1, SNTB1, SNX10, SOD1, SOWAHA, SOX13, SOX4, SPCS2, SPCS3, SPEG, SQLE, SRM, SRP72, SRPRB, SRSF2, SSC5D, SSR1, SSR2, SSR3, ST6GALNAC2, ST6GALNAC4, STARD4, STAT4, STEAP1, STEAP3, STIM2, STRIP2, STT3A, STX1B, SYNGR1, SYNGR3, SYTL2, SYTL3, SYTL5, TAPT1, TBC1D8, TBKBP1, TBX19, TCP11L2, TFEB, TFPI, TGFB2, TGM2, THOP1, THSD4, TIAM1, TIMCC, TIMM17A, TIMM21, TIMM50, TIMP1, TLCD3A, TM4SF20, TM4SF4, TMED5, TMEM140, TMEM176A, TMEM176B, TMEM37, TMEM97, TMPRSS3, TMPRSS6, TMX3, TNFRSF11B, TNFSF15, TNS2, TNS4, TOMM40, TP53, TP53INP1, TPM3, TPPP3, TREH, TRIM54, TRPC1, TRPM8, TSLIG3A, TSR1, TUBA1B, TUBA1C, TUBB4B, TXN, TXNIP, UAP1L1, UCK2, UCP2, UFD1, ULK1, UPB1, USP14, USP5, UTP14A, UTS2B, VANGL2, VCP, VDAC3, VWA5B2, WDR12, WFDC2, WFS1, WNT2B, XPC, XXYLT1, YPEL1, YPEL3, ZBTB25, ZBTB46, ZC3H6, ZDHHC1, ZFYVE1, ZNF396, ZNF467, ZNF540, ZNF608, ZNF614
